Paper: PMC12667948
Source: Rummagene, which extracts columns of genes from supplementary tables. Genes are given as human symbols even where the study used another organism, and not in the table's order.

Column: media-4.xlsx-TopGenes-cytosolic_ribosome
Genes (61): MTHFD1L, WDR3, RPL7L1, ELOVL4, NPM3, RPL18A, HMGCR, RPS27A, PTGES3, BCO1, ABCB11, PTK2B, SC5D, MDN1, UTP15, HMGCS1, HSD17B7, FBL, APOC2, PROX1, EGR1, DHCR7, SCAP, PLA2G1B, MTR, BYSL, PLCG2, CYP27A1, GGT5, PLTP, DKC1, WDR75, PPAN, DDX27, NSUN3, CHD7, DHCR24, AKR1A1, RPS21, PA2G4, ABCE1, ACER3, SDAD1, OGT, TM7SF2, PHGDH, ALDH18A1, PMVK, ISYNA1, APOE, URB2, ACLY, NFKB1, PYCR1, HPRT1, NOP2, EBP, ACSS3, SUV39H1, PRKAG1, SPTLC2
